Paper: PMC3409588 (part 1 of 2)
Source: Rummagene, which extracts columns of genes from supplementary tables. Genes are given as human symbols even where the study used another organism, and not in the table's order.

Column: NIHMS270222-supplement-4.pdf-1-Unnamed_0
Caption: lentiviral vector co-expressing an ISG and the red fluorescent protein, TagRFP (Fig. 1a and **Supplementary Fig. 1**)
Genes (14): MS4A4A APOBEC3G MX2 OAS3 MOV10 NOS2 FNDC3B CDK18 TLK2 CASP1 CNP N4BP1 BLZF1 PABPC4

Column: NIHMS270222-supplement-4.pdf-1-Unnamed_1
Caption: lentiviral vector co-expressing an ISG and the red fluorescent protein, TagRFP (Fig. 1a and **Supplementary Fig. 1**)
Genes (15): CEACAM1 GLIPR2 APOL6 PLAAT4 ABCA9 ADAR OAS1 ANKFY1 VEGFC SAT1 RAB27A TRIM56 PLEKHA4 RNF114 APOL3

Column: NIHMS270222-supplement-4.pdf-1-Unnamed_3
Caption: lentiviral vector co-expressing an ISG and the red fluorescent protein, TagRFP (Fig. 1a and **Supplementary Fig. 1**)
Genes (15): ZNF107 RBM25 EIF2AK2 CCL2 TLR7 B4GALT5 BUB1 DTX3L BST2 ZC3HAV1 IFITM1 FLT1 TFEC ZBTB21 RASGEF1B

Column: NIHMS270222-supplement-4.pdf-5-CXCL11
Caption: lentiviral vector co-expressing an ISG and the red fluorescent protein, TagRFP (Fig. 1a and **Supplementary Fig. 1**)
Genes (10): OAS1 EIF2AK2 IFITM3 MT1A IFITM2 SERPINA7 MT2A CXCL10 STAT1 LCN2

Column: NIHMS270222-supplement-4.pdf-6-RARRES3
Caption: lentiviral vector co-expressing an ISG and the red fluorescent protein, TagRFP (Fig. 1a and **Supplementary Fig. 1**)
Genes (38): HLA-F CCL5 TAP1 SLC15A3 IFI6 IFI27 XAF1 IFITM1 GBP1 SPTA1 APOBEC3G OAS2 IFI44 EPSTI1 IFIT1 ACSL5 IFIT3 GBP4 IDO1 CEACAM1 HLA-DRA PZP IFIH1 RIGI OAS3 CD74 MX1 OAS1 HFE HLA-B CASP1 ISG15 MX2 PSMB8 TRIM22 GZMA SAMD9L BST2

Column: NIHMS270222-supplement-4.pdf-6-LGALS3BP
Caption: lentiviral vector co-expressing an ISG and the red fluorescent protein, TagRFP (Fig. 1a and **Supplementary Fig. 1**)
Genes (41): BTN3A3 IFIT5 PSMB10 TNFRSF14 OAS3 SAMD9 ERAP2 CD40 PSMB8 USP18 HLA-C TAP2 APOL2 HLA-A LAP3 HLA-G IRF7 HLA-F DDX60 MMP9 IFIT2 IRF9 PARP10 PSMB9 ZNFX1 TMEM62 UBD IFI44L CFB HERC6 UBA7 HFE ADAP1 HELZ2 IFI35 WARS1 PARP14 UBE2L6 DHX58 ARL9 RSAD2

Column: NIHMS270222-supplement-4.pdf-6-GBP3
Caption: lentiviral vector co-expressing an ISG and the red fluorescent protein, TagRFP (Fig. 1a and **Supplementary Fig. 1**)
Genes (41): TLR3 ISG20 PSME1 STAT2 LGALS9 PARP10 NFE2L3 PAGE2B PARP12 IL15 IL18BP APOL3 TDRD7 APOBEC3F SP110 RNF213 GJD3 OASL PSME2 IFIT3 OAS2 PARP9 CD74 IFI30 ACSL5 HERC5 NMI FCRLA TNFSF10 TAP2 BATF2 BTN3A2 RTP4 BIRC3 BTN3A1 TAPBP XAF1 APOL2 DTX3L SHFL ZC3HAV1

Column: NIHMS270222-supplement-4.pdf-10-Unnamed_0
Caption: lentiviral vector co-expressing an ISG and the red fluorescent protein, TagRFP (Fig. 1a and **Supplementary Fig. 1**)
Genes (51): IFNGR1 MAFB PUS1 SLC1A1 MCUB NAMPT TRIM14 HPSE RTCB CCL2 TNFSF13B GTPBP2 BCL2L14 BATF2 IFIH1 MAB21L2 IRF7 EIF2AK2 HSH2D GK PFKFB3 ARG2 PI4K2B TMEM255A APOL2 LAP3 ALDH1A1 MAP3K14 SERPING1 GZMB GCH1 RIGI IRF1 LGALS3 SLFN5 VMP1 MKX TYMP CYP1B1 IFIT5 TNFAIP6 FBXO6 IRF2 ANGPTL1 SIRPA PDK1 UPP2 IMPA2 CRP SERPINE1 LRG1

Column: NIHMS270222-supplement-4.pdf-10-Unnamed_2
Caption: lentiviral vector co-expressing an ISG and the red fluorescent protein, TagRFP (Fig. 1a and **Supplementary Fig. 1**)
Genes (48): MVB12B IGFBP2 EPSTI1 ETV7 LGALS9 CXCL9 LY6E HLA-G TMEM51 JUNB NCF1 TNFSF10 THBD FUT4 TRIM38 PLIN2 ANXA2R GEM BLVRA STEAP4 IFI44 PRAME PNRC1 VEGFC AIM2 P2RY6 ST3GAL4 CDK17 CCL19 SECTM1 USP18 PDGFRL CD80 PARP12 MT1H C4orf33 COMMD3 G6PC1 GBP2 DDIT4 CEBPD CCDC92 OASL COXFA4L3 CCL8 TLR3 XAF1 NRN1

Column: NIHMS270222-supplement-4.pdf-10-Unnamed_4
Caption: lentiviral vector co-expressing an ISG and the red fluorescent protein, TagRFP (Fig. 1a and **Supplementary Fig. 1**)
Genes (49): YBX3 EPAS1 PMAIP1 NOD2 APOL1 DYNLT1 SOCS2 WARS1 CREB3L3 DEPP1 SLC25A28 DTX3L PXK NT5C3A MTHFD2L HES4 EXT1 CASP7 IFI30 IFIT1 CD69 CFB S100A8 IRF9 SOCS1 ISG15 SSBP3 IL17RB NUP50 CES1 MT1F MAX PADI2 ENPP1 VAMP5 RNF213 DEFB1 CCL5 LGMN NFIL3 B2M NAPA PMM2 IFITM2 SCARB2 MYD88 IFI35 FNDC4 MT1M

Column: NIHMS270222-supplement-4.pdf-10-Unnamed_6
Caption: lentiviral vector co-expressing an ISG and the red fluorescent protein, TagRFP (Fig. 1a and **Supplementary Fig. 1**)
Genes (51): TREX1 FZD5 TRIM5 TRIM21 SP110 UBE2L6 TENT5C RNASE4 OAS2 ADAMDEC1 DCP1A EIF3L GPATCH11 IFNLR1 GTPBP1 NDC80 RASSF4 MT1G ABTB2 PML SPTLC2 CCND3 HESX1 ANKRD22 CD9 BUB1 IFI44L NEURL3 CDKN1A CXCL11 SMAD3 SAA1 KIAA0040 CPT1A CCL4 MAFF RPL22 BTN3A3 HLA-E MT1X TNFRSF10A ZBP1 GAK IFITM3 TAP2 HK2 GMPR CXCL10 MAP3K5 RNF114 CTCFL

Column: NIHMS270222-supplement-4.pdf-11-Unnamed_0
Caption: lentiviral vector co-expressing an ISG and the red fluorescent protein, TagRFP (Fig. 1a and **Supplementary Fig. 1**)
Genes (50): ZNF385B FCGR1A HERC6 TCF7L2 JADE2 TMEM140 IFI16 APOBEC3A RGS1 TDRD7 MX1 ADM FNDC3B IFIT3 TLK2 STAP1 CYTH1 SERPINB9 IFIT2 ALYREF SLC25A30 STAT1 HLA-C IFI6 CSRNP1 LMO2 IFI27 GLRX PNPT1 CD74 TIMP1 DHX58 SAMHD1 CD38 LIPA SCO2 ANKFY1 GPX2 CLEC2B ATP10D MSR1 AMPH TAP1 IDO1 ATF3 SPSB1 PIM3 GCA HELZ2 CCR1

Column: NIHMS270222-supplement-4.pdf-11-Unnamed_2
Caption: lentiviral vector co-expressing an ISG and the red fluorescent protein, TagRFP (Fig. 1a and **Supplementary Fig. 1**)
Genes (51): ODC1 PSMB8 BAG1 SUN2 IFI6 CLEC4E AHNAK2 FFAR2 TMEM268 MARCKS TBX3 IL15 C1S HEG1 ETV6 IL6ST TXNIP FKBP5 RNF19B MASTL SNN FAM241A PTMA RIPK2 PLAAT4 GBP3 IL1R1 ISG20 NMI MCL1 NPAS2 ACSL1 PLSCR1 JAK2 LAMP3 CHMP5 RTP4 ULK4 ERLIN1 CCNA1 AKT3 PPM1K GBP1 CD274 DDX3X IL1RN CMTR1 GBP5 IL15RA PHF11 GJA4

Column: NIHMS270222-supplement-4.pdf-11-Unnamed_4
Caption: lentiviral vector co-expressing an ISG and the red fluorescent protein, TagRFP (Fig. 1a and **Supplementary Fig. 1**)
Genes (47): WHAMM TENT5A PSMB9 IFITM3 STARD5 HLA-F MX1 MICB STAT2 SPATS2L TNFAIP3 CD163 ABLIM3 CGAS ELF1 OGFR PRKD2 CRY1 ADAR AQP9 CX3CL1 TAGAP CLEC4D UNC93B1 DUSP5 SLC16A1 TRAFD1 TRIM25 MYOF GALNT2 EHD4 BCL3 RBCK1 SLC15A3 NCOA3 ARHGEF3 BMAL1 BST2 PPM1K MCOLN2 SAMD4A TRIM34 GBP4 OPTN RETREG1 LEPR B4GALT5

Column: NIHMS270222-supplement-4.pdf-12-Unnamed_0
Caption: lentiviral vector co-expressing an ISG and the red fluorescent protein, TagRFP (Fig. 1a and **Supplementary Fig. 1**)
Genes (49): NOD2 CEBPD NMI ADM RIGI RTCB HLA-E NAMPT JUNB TLR3 PNPT1 IRF2 LIPA MKX LRG1 MT1F SERPINB9 LAP3 FNDC4 IRF1 HSH2D MAX LGALS3 GTPBP2 NRN1 MT1M MT1H PI4K2B GK NCF1 IRF9 ANXA2R SLC1A1 CCND3 IRF7 MAB21L2 DDIT4 IFIT5 MTHFD2L SLC25A28 UPP2 STAT1 ARG2 TNFRSF10A GAK IFIH1 HES4 CCL2 NT5C3A

Column: NIHMS270222-supplement-4.pdf-12-Unnamed_2
Caption: lentiviral vector co-expressing an ISG and the red fluorescent protein, TagRFP (Fig. 1a and **Supplementary Fig. 1**)
Genes (50): IL1R1 IFI30 COXFA4L3 CCL8 SSBP3 GZMB TYMP CRP TNFAIP6 SIRPA CXCL9 ATP10D TIMP1 IFNLR1 TMEM255A PFKFB3 IFITM3 CYTH1 GCA MT1G IMPA2 STAP1 MAFB CREB3L3 APOL2 IL1RN ADAMDEC1 HLA-C SUN2 TAP1 CYP1B1 IFIT2 PLIN2 CLEC2B RASSF4 CCL19 ZNF385B CASP7 ZBP1 MAP3K14 SERPINE1 TNFSF10 LGMN MX1 IL6ST SLC15A3 ALDH1A1 PLAAT4 SLC25A30 AIM2

Column: NIHMS270222-supplement-4.pdf-12-Unnamed_4
Caption: lentiviral vector co-expressing an ISG and the red fluorescent protein, TagRFP (Fig. 1a and **Supplementary Fig. 1**)
Genes (49): JAK2 FBXO6 NPAS2 DYNLT1 PDK1 GBP3 CCNA1 BLVRA FZD5 CCL5 PNRC1 GBP2 PDGFRL USP18 BAG1 VAMP5 PPM1K MCUB BATF2 MT1X IFNGR1 B2M ST3GAL4 DEPP1 DUSP5 VMP1 C1S ATF3 APOBEC3A MYOF FNDC3B MCL1 MYD88 ALYREF HPSE IFI35 BMAL1 BCL2L14 GCH1 IGFBP2 CGAS AHNAK2 PTMA TCF7L2 AKT3 TBX3 SLFN5 DEFB1 GBP4

Column: NIHMS270222-supplement-4.pdf-12-Unnamed_6
Caption: lentiviral vector co-expressing an ISG and the red fluorescent protein, TagRFP (Fig. 1a and **Supplementary Fig. 1**)
Genes (50): MARCKS GTPBP1 PPM1K NDC80 FUT4 ANGPTL1 CMTR1 TAP2 CXCL11 TREX1 PRAME IFI6 TRIM34 NCOA3 TRIM14 SOCS2 MCOLN2 CLEC4D CLEC4E ACSL1 TNFSF13B IFI44L HERC6 IFITM2 CD274 RNF213 CCL4 HLA-G GLRX PMAIP1 TAGAP ERLIN1 ETV6 IL15 IFIT1 IFI44 PUS1 STEAP4 P2RY6 TMEM51 VEGFC EHD4 NAPA WHAMM TRIM38 IFI27 HK2 CDK17 C4orf33 G6PC1

Column: NIHMS270222-supplement-4.pdf-13-Unnamed_0
Caption: lentiviral vector co-expressing an ISG and the red fluorescent protein, TagRFP (Fig. 1a and **Supplementary Fig. 1**)
Genes (51): UBE2L6 CRY1 CXCL10 ISG15 CES1 HLA-F XAF1 COMMD3 SPSB1 PXK GMPR ENPP1 GJA4 THBD WARS1 FKBP5 KIAA0040 LY6E OASL MICB DCP1A CCDC92 ELF1 CFB EPSTI1 CPT1A AQP9 ANKRD22 IL17RB RGS1 CTCFL TDRD7 OAS2 NEURL3 CX3CL1 UNC93B1 EIF3L ODC1 PADI2 RBCK1 LEPR SERPING1 APOL1 OPTN MVB12B IL15RA SECTM1 TMEM268 PMM2 HELZ2 S100A8

Column: NIHMS270222-supplement-4.pdf-13-Unnamed_2
Caption: lentiviral vector co-expressing an ISG and the red fluorescent protein, TagRFP (Fig. 1a and **Supplementary Fig. 1**)
Genes (50): IFIT3 PRKD2 DTX3L RNF19B STARD5 TFEC IFI16 GPATCH11 ETV7 CDKN1A TRIM5 MSR1 BTN3A3 PARP12 GEM EXT1 DDX3X EPAS1 ABLIM3 HEG1 GALNT2 SCARB2 RIPK2 HESX1 GBP1 SMAD3 RBM25 RPL22 SNN TRAFD1 FFAR2 MASTL SPATS2L SAA1 CD80 LGALS9 PIM3 RNASE4 ARHGEF3 STAT2 CD69 NUP50 TXNIP ABTB2 MAFF TRIM21 OGFR SLC16A1 SAMD4A IFI6

Column: NIHMS270222-supplement-4.pdf-13-Unnamed_4
Caption: lentiviral vector co-expressing an ISG and the red fluorescent protein, TagRFP (Fig. 1a and **Supplementary Fig. 1**)
Genes (49): FAM241A AMPH PSMB9 CD163 ADAR ISG20 CD9 TENT5A JADE2 PSMB8 IFITM3 TENT5C RETREG1 LAMP3 LMO2 BUB1 SP110 SOCS1 CCR1 B4GALT5 PHF11 RNF114 RTP4 TLK2 MAP3K5 CHMP5 GPX2 PLSCR1 BCL3 FCGR1A BST2 ULK4 IDO1 SCO2 YBX3 SAMHD1 GBP5 TNFAIP3 NFIL3 CSRNP1 TRIM25 ANKFY1 MX1 PML DHX58 TMEM140 CD38 CD74 SPTLC2

Column: NIHMS270222-supplement-4.pdf-14-Unnamed_0
Caption: lentiviral vector co-expressing an ISG and the red fluorescent protein, TagRFP (Fig. 1a and **Supplementary Fig. 1**)
Genes (50): LGMN PPM1K DYNLT1 MT1M BLVRA IRF7 NOD2 ALDH1A1 MYD88 IRF2 DDIT4 CYTH1 MT1H RNF213 ZNF385B IRF1 TNFSF10 NPAS2 TRIM14 SOCS2 ADM S100A8 TREX1 IFIH1 FNDC4 NDC80 RTCB DUSP5 OASL MKX GK IFI44L GBP2 SSBP3 PI4K2B SMAD3 MT1G NT5C3A PLIN2 RIGI ZBP1 CYP1B1 DCP1A SLC25A28 MCUB MAP3K14 PARP12 LIPA SLC1A1 MT1F

Column: NIHMS270222-supplement-4.pdf-14-Unnamed_2
Caption: lentiviral vector co-expressing an ISG and the red fluorescent protein, TagRFP (Fig. 1a and **Supplementary Fig. 1**)
Genes (50): ARG2 SAA1 BCL2L14 ST3GAL4 TAP2 CEBPD PADI2 IFNGR1 DEPP1 IFIT5 CLEC4E CDKN1A CTCFL SUN2 BTN3A3 C4orf33 GTPBP2 PPM1K SIRPA KIAA0040 TLR3 GZMB PMAIP1 TDRD7 FZD5 MAB21L2 CCNA1 SP110 ISG15 COMMD3 BATF2 GTPBP1 NAPA CDK17 MS4A4A LAP3 SOCS1 LGALS3 CXCL11 CCL2 PFKFB3 NAMPT AKT3 LRG1 MTHFD2L BAG1 BUB1 PDK1 HLA-E OAS2

Column: NIHMS270222-supplement-4.pdf-14-Unnamed_4
Caption: lentiviral vector co-expressing an ISG and the red fluorescent protein, TagRFP (Fig. 1a and **Supplementary Fig. 1**)
Genes (51): ABTB2 G6PC1 IFI30 UBE2L6 B2M GBP5 TYMP HELZ2 PUS1 HLA-F EXT1 IFITM3 TNFRSF10A CRP EPAS1 IFNLR1 NCF1 CFB IFI27 PLEKHA4 UNC93B1 JADE2 PNPT1 CPT1A SAMHD1 GPX2 NEURL3 IL1RN CCL8 MX1 TIMP1 TAGAP NMI ENPP1 ATF3 TAP1 AMPH ALYREF STAP1 TRIM34 APOL2 SERPING1 LY6E TNFSF13B IFI6 GCH1 HK2 DDX3X CD69 DTX3L UPP2

Column: NIHMS270222-supplement-4.pdf-14-Unnamed_6
Caption: lentiviral vector co-expressing an ISG and the red fluorescent protein, TagRFP (Fig. 1a and **Supplementary Fig. 1**)
Genes (50): USP18 ULK4 CASP7 IRF9 MVB12B CXCL10 SLFN5 SPATS2L CD9 COXFA4L3 IFITM3 ACSL1 IL17RB CX3CL1 RSAD2 IFI16 ANGPTL1 MICB RIPK2 DEFB1 HPSE PLAAT4 HSH2D CCL4 SERPINB9 MAX WHAMM ANKRD22 DHX58 CD274 MCL1 FCGR1A FNDC3B MASTL IFI6 MT1X SLC15A3 HERC6 RTP4 STAT1 CCL19 RNF19B FBXO6 CLEC2B VMP1 RNF114 GEM IFIT2 RASSF4 PHF11

Column: NIHMS270222-supplement-4.pdf-15-Unnamed_0
Caption: lentiviral vector co-expressing an ISG and the red fluorescent protein, TagRFP (Fig. 1a and **Supplementary Fig. 1**)
Genes (50): TMEM51 MCOLN2 CES1 IFI35 SECTM1 BMAL1 SNN B4GALT5 CRY1 PML IL1R1 MX2 SLC25A30 CCL5 ODC1 NFIL3 RNASE4 CSRNP1 TNFAIP6 CCDC92 PTMA FUT4 THBD GJA4 AQP9 MYOF CXCL9 GBP4 TENT5C CMTR1 MAP3K5 ARHGEF3 ABLIM3 IFITM2 IFIT1 AHNAK2 SERPINE1 IMPA2 TMEM255A EIF3L TLR7 VEGFC IGFBP2 GAK ADAMDEC1 PRAME TCF7L2 HES4 VAMP5 LAMP3

Column: NIHMS270222-supplement-4.pdf-15-Unnamed_2
Caption: lentiviral vector co-expressing an ISG and the red fluorescent protein, TagRFP (Fig. 1a and **Supplementary Fig. 1**)
Genes (49): OPTN CHMP5 TMEM268 STAT2 CD80 CREB3L3 MAFB LGALS9 HESX1 HLA-C ATP10D HLA-G JAK2 GBP1 PRKD2 STEAP4 SLC16A1 LEPR C1S EPSTI1 PSMB8 TRIM38 OGFR CD74 APOL1 NRN1 GLRX ANKFY1 ETV7 NUP50 RGS1 JUNB AIM2 EHD4 PDGFRL IFI44 TRAFD1 PNRC1 IL6ST CLEC4D IL15 PXK SCO2 ERLIN1 MX1 PLSCR1 SCARB2 IFIT3 CCND3

Column: NIHMS270222-supplement-4.pdf-15-Unnamed_4
Caption: lentiviral vector co-expressing an ISG and the red fluorescent protein, TagRFP (Fig. 1a and **Supplementary Fig. 1**)
Genes (50): TENT5A PIM3 MARCKS APOL6 TRIM25 TRIM21 NCOA3 IDO1 CD38 LMO2 GPATCH11 IL15RA ADAR FKBP5 RAB27A CGAS CCR1 ETV6 SPTLC2 GALNT2 APOBEC3A GMPR TBX3 RNF24 YBX3 TXNIP RETREG1 TNFAIP3 FAM241A WARS1 HEG1 STARD5 GCA XAF1 PMM2 GLIPR2 ISG20 P2RY6 MAFF PSMB9 TFEC TRIM5 BCL3 IFITM1 CD163 MSR1 TMEM140 RBCK1 GBP3 RPL22

Column: NIHMS270222-supplement-4.pdf-16-Unnamed_0
Caption: lentiviral vector co-expressing an ISG and the red fluorescent protein, TagRFP (Fig. 1a and **Supplementary Fig. 1**)
Genes (47): HPSE CGAS ISG20 IL1RN ADM TRIM25 CXCL10 ANXA2R LGALS3 TNFRSF10A CXCL9 EHD4 SAMD4A ZBP1 GALNT2 IFITM3 MYD88 DEPP1 IFI6 IRF1 PPM1K FZD5 PMAIP1 TIMP1 EPSTI1 SOCS2 DEFB1 GCH1 TBX3 P2RY6 SLC25A28 RTP4 IRF7 HES4 IRF2 HSH2D ARG2 TREX1 SLFN5 CCL2 ALYREF IFNLR1 MARCKS CYP1B1 BCL3 CCL5 MAB21L2

Column: NIHMS270222-supplement-4.pdf-16-Unnamed_2
Caption: lentiviral vector co-expressing an ISG and the red fluorescent protein, TagRFP (Fig. 1a and **Supplementary Fig. 1**)
Genes (51): COMMD3 CCL4 PSMB8 TAGAP UPP2 CREB3L3 OPTN MT1M MT1G IFITM2 ANKRD22 CLEC2B PPM1K LRG1 BLVRA NEURL3 BCL2L14 SERPINB9 MT1X RNF114 GK C4orf33 MT1F TXNIP PSMB9 MCUB STAP1 CLEC4D FUT4 STAT1 HLA-E C1S MKX TNFSF10 PIM3 GZMB CD9 LGMN NCF1 ZNF385B G6PC1 AKT3 CCNA1 GPX2 BATF2 MAFB CCDC92 PLIN2 ETV7 CXCL11 GLRX

Column: NIHMS270222-supplement-4.pdf-16-Unnamed_4
Caption: lentiviral vector co-expressing an ISG and the red fluorescent protein, TagRFP (Fig. 1a and **Supplementary Fig. 1**)
Genes (51): MX1 SLC25A30 GCA RETREG1 ISG15 CEBPD CCL8 TNFSF13B SSBP3 PFKFB3 FBXO6 NRN1 HK2 PLSCR1 IFI30 CDKN1A LMO2 SPTLC2 SUN2 TNFAIP6 RASSF4 APOBEC3A CES1 IL1R1 NT5C3A MS4A4A PTMA CCL19 TAP1 IFI27 DUSP5 WARS1 CD69 EIF3L DYNLT1 UBE2L6 GTPBP1 GBP3 GEM CRP MT1H CD74 COXFA4L3 GTPBP2 TMEM255A APOL2 GBP1 FAM241A NMI IFIT1 PHF11

Column: NIHMS270222-supplement-4.pdf-16-Unnamed_6
Caption: lentiviral vector co-expressing an ISG and the red fluorescent protein, TagRFP (Fig. 1a and **Supplementary Fig. 1**)
Genes (50): ABLIM3 MICB FKBP5 CD80 NAMPT TLR3 GJA4 MAX MAFF TRIM5 PI4K2B LIPA PDK1 TMEM140 FNDC4 YBX3 TNFAIP3 HLA-F IL6ST PADI2 OGFR MVB12B MTHFD2L RIGI RGS1 ALDH1A1 ARHGEF3 CCND3 HELZ2 HLA-G PRKD2 ULK4 IGFBP2 JAK2 APOL6 IFIT2 GPATCH11 VMP1 S100A8 LGALS9 BAG1 B2M TRIM38 CHMP5 STARD5 TMEM51 LAP3 ATP10D IMPA2 AIM2

Column: NIHMS270222-supplement-4.pdf-17-Unnamed_0
Caption: lentiviral vector co-expressing an ISG and the red fluorescent protein, TagRFP (Fig. 1a and **Supplementary Fig. 1**)
Genes (48): WHAMM SAA1 CDK17 NCOA3 ACSL1 GBP4 MAP3K14 IL15RA GBP2 SERPING1 SLC15A3 GMPR PUS1 ERLIN1 GBP5 SPSB1 CYTH1 BTN3A3 HLA-C RBCK1 XAF1 HEG1 JADE2 USP18 B4GALT5 CX3CL1 MSR1 VAMP5 NDC80 PLAAT4 TRIM21 JUNB STAT2 TRAFD1 NPAS2 RNASE4 VEGFC CCR1 CPT1A IFITM1 OASL IL15 TMEM268 EPAS1 NAPA SECTM1 FFAR2 CLEC4E

Column: NIHMS270222-supplement-4.pdf-17-Unnamed_2
Caption: lentiviral vector co-expressing an ISG and the red fluorescent protein, TagRFP (Fig. 1a and **Supplementary Fig. 1**)
Genes (51): ANKFY1 AMPH PNRC1 ST3GAL4 GLIPR2 UNC93B1 EXT1 HESX1 RNF213 MCL1 TENT5A CASP7 SAMHD1 HERC6 IFIT3 IL17RB IRF9 PDGFRL SPATS2L DCP1A PML SCO2 DHX58 IFI35 KIAA0040 TRIM14 IDO1 SNN SERPINE1 ENPP1 FCGR1A IFNGR1 ANGPTL1 SCARB2 PMM2 CD274 GAK NOD2 RPL22 TRIM34 PLEKHA4 IFI44 MASTL MX1 ADAMDEC1 ODC1 DDIT4 LEPR AHNAK2 CD38 ABTB2

Column: NIHMS270222-supplement-4.pdf-17-Unnamed_4
Caption: lentiviral vector co-expressing an ISG and the red fluorescent protein, TagRFP (Fig. 1a and **Supplementary Fig. 1**)
Genes (36): RIPK2 IFI44L SOCS1 RNF19B SP110 DTX3L STEAP4 MX2 MAP3K5 OAS2 LY6E TCF7L2 TAP2 RAB27A BMAL1 CSRNP1 SIRPA PNPT1 SLC16A1 TENT5C ATF3 CTCFL DDX3X AQP9 TDRD7 BUB1 CFB PARP12 FNDC3B NUP50 CRY1 MCOLN2 CMTR1 IFI16 APOL1 CD163

Column: NIHMS270222-supplement-4.pdf-18-Unnamed_0
Caption: lentiviral vector co-expressing an ISG and the red fluorescent protein, TagRFP (Fig. 1a and **Supplementary Fig. 1**)
Genes (48): BLVRA CEBPD NT5C3A TYMP MT1F CYP1B1 IRF2 MTHFD2L MT1M NAMPT SMAD3 RTCB IDO1 FUT4 CCNA1 TRIM14 IL1RN GK IRF7 SLC25A28 IFITM3 ZBP1 PUS1 MCUB MAB21L2 FZD5 HPSE SSBP3 MT1H ARG2 ALDH1A1 SLC1A1 PDK1 ADM RIGI PI4K2B GTPBP2 ETV6 IRF1 IFNGR1 ANXA2R IFITM2 IFIT5 LRG1 LAP3 IFI6 MYD88 PLIN2

Column: NIHMS270222-supplement-4.pdf-18-Unnamed_2
Caption: lentiviral vector co-expressing an ISG and the red fluorescent protein, TagRFP (Fig. 1a and **Supplementary Fig. 1**)
Genes (51): SERPING1 NMI TREX1 JUNB PPM1K CDK17 ALYREF DEFB1 BATF2 LGMN S100A8 PRAME MAP3K14 HK2 IFNLR1 PFKFB3 DDIT4 HELZ2 NDC80 SIRPA FCGR1A APOL2 NCF1 IFI44L ETV7 MT1G PXK IL17RB CYTH1 IFI30 EIF3L HLA-E NAPA TIMP1 TENT5C NOD2 GBP2 NFIL3 ANGPTL1 G6PC1 CCL2 CCND3 SERPINB9 LGALS3 FNDC4 MKX LAMP3 STAT1 ZNF385B TNFSF10 DYNLT1

Column: NIHMS270222-supplement-4.pdf-18-Unnamed_4
Caption: lentiviral vector co-expressing an ISG and the red fluorescent protein, TagRFP (Fig. 1a and **Supplementary Fig. 1**)
Genes (51): MCL1 SOCS2 CXCL11 IFI6 PADI2 UBE2L6 BTN3A3 CCL19 GCH1 CES1 GPX2 SLC25A30 EHD4 DCP1A CCL8 UPP2 AKT3 DEPP1 NUP50 GZMB BAG1 ISG15 IRF9 STAP1 GTPBP1 SCARB2 C4orf33 CLEC4E C1S VAMP5 STAT2 OAS2 BCL2L14 PMAIP1 B2M RASSF4 CLEC2B TNFSF13B ERLIN1 OASL PPM1K CXCL10 MAX SNN HSH2D TAP2 RNF213 LIPA SAA1 CASP7 TMEM255A
